Source: Rummagene, which extracts columns of genes from supplementary tables. Genes are given as human symbols even where the study used another organism, and not in the table's order.

Genes (89): RPS6KB1, MAPK8, SNCA, DAPK1, MAP1LC3A, TMEM74, BECN1, AMBRA1, ACTB, CXCR4, GABARAP, ATG4B, ATG3, ATG5, CTSS, DRAM1, SQSTM1, CASP8, IFNG, ATG12, TGM2, CDKN2A, B2M, PIK3CG, DRAM2, CASP3, TNFSF10, ESR1, PIK3R4, AKT1, LAMP1, RAB24, FAS, HSP90AA1, PRKAA1, ATG9A, NPC1, IRGM, CDKN1B, BAX, ATG16L1, HDAC1, HGS, TGFB1, CTSD, ATG16L2, MAPK14, CTSB, EIF4G1, HPRT1, RB1, APP, UVRAG, NFKB1, BAD, ATG10, GABARAPL1, RGS19, RPLP0, PIK3C3, ULK2, ATG4D, HTT, ULK1, PTEN, BID, MTOR, TP53, WIPI1, GABARAPL2, CLN3, FADD, ATG7, BAK1, HSPA8, EIF2AK3, GAA, IGF1, MAP1LC3B, ATG9B, BCL2, HDAC6, GAPDH, TNF, BNIP3, ATG4C, BCL2L1, INS, ATG4A
Column: CPR-52-e12590-s005.xlsx-Results-Symbol
Caption: autophagy after androgen deprivation of prostate stromal cells stably expressing AR (WPMY‐1‐AR cells) (Table **S1**)  Click here for additional data file

Paper: PMC6536403
